Paper: PMC12128870
Gene lists read by software from the paper's tables and supplementary files (Rummagene). Names were converted to human gene symbols, whatever the organism studied; row order is not kept.

Column: Supplemental_Data.docx-1-Gene
Genes (8): MYC CCND1 CTNNB1 ADGRG2 LYNX1 HSPB6 IRX2 NPTX1
